Paper: PMC4102769
Source: Rummagene, which extracts columns of genes from supplementary tables. Genes are given as human symbols even where the study used another organism, and not in the table's order.

Column: ncomms5287-s1.pdf-1-GENES_INVOVED_IN_DEMYELINATION
Caption: Supplementary Figures, Tables and NotesSupplementary Figures 1-5, Supplementary Tables 1-5 and Supplementary Notes 1-3
Genes (32): ABCD1 ARSA ATXN1 ATXN2 ATXN3 AUH BICD2 CACNA1A COQ8A COX6A2 COX7A2L DARS2 EARS2 EIF2B2 FXN IGHMBP2 MBP MOBP MRPL3 MRPS30 MTERF1 MTRF1 OPA1 PLP1 PMP22 RARS2 RRM2B SACS SMN1 SOD2 SURF1 TFAM

Column: ncomms5287-s1.pdf-2-Unnamed_0
Caption: Supplementary Figures, Tables and NotesSupplementary Figures 1-5, Supplementary Tables 1-5 and Supplementary Notes 1-3
Genes (7): BICD2 IGHMBP2 MBP MOBP PLP1 SMN1 VRK1

Column: ncomms5287-s1.pdf-7-Unnamed_2
Caption: Supplementary Figures, Tables and NotesSupplementary Figures 1-5, Supplementary Tables 1-5 and Supplementary Notes 1-3
Genes (9): COX6A2 COX7A2L MRPL3 MRPS30 MTERF1 MTRF1 OPA1 TFAM TFB1M
